Gene lists read by software from the paper's tables and supplementary files (Rummagene). Names were converted to human gene symbols, whatever the organism studied; row order is not kept.

Genes (191): HSD17B12 ABCG1 SREBF1 RNF19B ZNF512 SACK1D RAB3B ARG2 PBX1 JAG1 SNORC CDKN1A ZBTB34 ACKR3 MICA CENPF DHCR24 MAFF RND3 FOSL1 SQLE CIT CHML MVD PHLDA1 PPP1R15A HMCN1 PMP22 FICD GDF15 LSS MCL1 LPCAT3 THSD4 INSIG1 TANC2 MXD1 STX3 UNC5B STMN1 AMOTL2 PAPPA2 LIF RHCG CLDN2 CALB2 S100A16 JUN TSC22D3 TOP2A PTPRH LPIN1 NAA40 CEMIP C21orf58 FSTL4 ST8SIA4 CP MID1IP1 C11orf96 PAQR5 HMGCR ZWINT EREG LDLR FANCA KLF11 KLHDC7B CDK2AP2 WBP2 ANTXR1 GEM C10orf90 PLA2G4C OLFML2A IDI1 STC1 DUSP5 BCHE CDH10 PER1 BICDL1 SLCO4C1 PIF1 ABCA1 SYNE2 UPP1 SQSTM1 TDP2 ERN1 FSTL1 ATF3 SIPA1L2 CERT1 AGR2 SOCS2 SERPINE1 SPC24 ACSS2 PRSS23 PHLDA2 LPCAT1 AP1M2 PFKFB2 ZC3H12C GFPT2 RBCK1 MVK SLC51B ALPK2 RAD51AP1 KIF20A DHFR NAMPT TMEM158 FDPS MSMO1 NFKB2 GFPT1 ABLIM3 CREB5 TMEM154 MCM2 SCARA3 HMGCS1 PCYT2 ACSL3 PDE7B CTSL CENPU RELB ELOVL6 MAP2K6 FADS2 CD55 CDCP1 UGCG FASN IL21R BCAM FAM111B GATD1 RNF145 SLC16A6 AGRN EXO1 DNAJB9 TRIB3 SFN IL1A FDFT1 MIMS2 SERPINB8 GINS2 DAW1 RDH11 HMGB2 RRM2 NPC1 FADS1 HELLS MCM3 DDX10 BTG1 F2RL1 SCD TNC ESCO2 SLFN5 HES4 INHBA HSPA1A IL6 SRSF2 MCM4 EGR1 ARHGEF2 COL18A1 TNS2 MYLIP TM4SF1 MAFK CPEB4 SRSF1 ACACA STARD4 PANK3 NIBAN1 OSBP2 NR1D1 FST
Column: 41467_2022_31963_MOESM12_ESM.xlsx-DEGs_KM_TVB_veh-Gene
Caption: and lipoproteins in both KM and KRAS-WT LC cells (Fig. 5e and Supplementary Data **6**)  Supplementary Data 6

Genes (42): SREBF1 CLPTM1L PPIB ANXA6 ABCA1 HERPUD1 SEC24D SFRP4 OSTC DNAJC3 P4HA1 PEG10 MICAL2 OS9 CREB3L2 HM13 MFAP5 LMAN1 STT3A RNF145 TIMP3 RPN1 MYDGF ACACA DDOST FASN GJA1 KDELR2 SCD RRBP1 SEC61A1 LPCAT1 USO1 SNN SSR1 POC1B SSR3 B4GALT5 TMED2 NUCB2 ABCG1 SSR2
Column: 41467_2022_31963_MOESM12_ESM.xlsx-DEGs_KRAS-WT_TVB_veh-Gene
Caption: and lipoproteins in both KM and KRAS-WT LC cells (Fig. 5e and Supplementary Data **6**)  Supplementary Data 6

Genes (31): PPARG ACSL3 TNFRSF21 NPC1 ARNT2 LPIN2 PNPLA3 ID1 NPC2 STARD4 PITPNM2 GPX1 ACSL1 DHCR24 LIPH ELOVL6 ABCC1 PLA2G4C PTGES GPX4 AKR1B1 SPHK1 LPIN1 LPCAT1 FA2H SH3KBP1 LPCAT3 ACSL4 PLPP3 ANGPTL4 PLA2G12B
Column: 41467_2022_31963_MOESM17_ESM.xlsx-Fig_5H-Unnamed_0

Genes (31): LPCAT3 NPC1 NPC2 TNFRSF21 GPX1 PNPLA3 AKR1B1 PLA2G12B PLPP3 DHCR24 IDI1 SPHK1 ELOVL6 PTGES LPCAT1 GLIPR1 ARNT2 PLA2G4C STARD4 PITPNM2 PPARG FA2H ACSL3 ACSL4 ACSL1 ANGPTL4 SH3KBP1 LPIN1 GPX4 ABCC1 LPIN2
Column: 41467_2022_31963_MOESM15_ESM.xlsx-custom_siRNA_sequences-Target_gene
Caption: Predesigned FASN siRNAs were from Millipore Sigma (#1, SASI_Hs01_00057850; #2, SASI_Hs01_00057851; #3, SASI_Hs02_00336**9**)  Supplementary Data 9

Paper: PMC9325712
